Paper: PMC9622768
Gene lists read by software from the paper's tables and supplementary files (Rummagene). Names were converted to human gene symbols, whatever the organism studied; row order is not kept.

Column: fmicb-13-1013911.nxml--Target_name
Caption: N-0385 were obtained by molecular docking simulations, the molecular docking results are shown in **Table 1**  Results of molecular docking scoresIFNA2INSIFNGFCGR3AABOTLR4IFNA1CD8ACRPIFNB1APOETLR3IL6IL-1βCXCL10NPPBTNNI3IL22CSF2F3TNFCD99IL4CCL17CXCL8
Genes (26): HLA-A, DPP4, IL10, TMPRSS2, SLC6A20, OAS1, PMS2, F2, CCR5, ACE, TLR7, EGFR, ACE2, AR, HLA-C, IL2RA, NRP1, TNFRSF1B, BMAL1, TAMM41, MUC1, ADAM17, CCR9, CHAT, INPP5E, NLRP3

Column: fmicb-13-1013911.nxml--Target_name_1
Genes (24): IFNB1, INS, CD8A, IFNA1, APOE, F3, IL6, IL4, IL22, FCGR3A, TLR3, IFNA2, NPPB, CXCL10, ABO, CCL17, IFNG, TNF, CSF2, TLR4, CXCL8, TNNI3, CD99, CRP

Column: Table_1.XLSX-Relevance_score_5-Gene_Symbol; Table_1.XLSX-Cell_membrane_distribution_4-Gene_Name; Table_1.XLSX-Molecular_docking_6_5-Protein_Receptor
Caption: Click here for additional data file
Genes (51): CRP, IL10, BMAL1, CCL17, ACE2, NPPB, ADAM17, HLA-A, CHAT, HLA-C, SLC6A20, IFNA2, F3, FCGR3A, IL6, TMPRSS2, APOE, CXCL10, NLRP3, INS, CD99, IL4, EGFR, F2, TLR4, CCR5, IFNB1, IFNA1, DPP4, CXCL8, MUC1, ACE, IL22, IL1B, INPP5E, TLR7, CSF2, IL2RA, CCR9, PMS2, ABO, TNNI3, TAMM41, TNFRSF1B, TLR3, NRP1, CD8A, IFNG, TNF, AR, OAS1

Column: Table_1.XLSX-Relevance_score_12-Gene_Symbol
Caption: Click here for additional data file
Genes (6): DPP4, NLRP3, TLR7, ACE2, TMPRSS2, IL10
